Paper: PMC12080355
Source: Rummagene, which extracts columns of genes from supplementary tables. Genes are given as human symbols even where the study used another organism, and not in the table's order.

Column: sxaf012_suppl_supplementary_table_s2.xlsx-C2_Podo_progenitor-Upregulated_by_Ang_II
Genes (216): JUNB KRT18 BLVRA SELENOH S100A16 ZFP36L2 CYBA NDUFA3 RPL22L1 GATM MT-ND4L NRGN NEBL FLNA RBM47 GRIN2A FOSB JUND CD9 HES1 ID4 IGFBP7 COL4A1 PTGR1 BICC1 GPRC5C ITM2C APOE DNM1 SLC32A1 PLXNB1 IFITM3 CCN2 DCDC2 ARHGAP18 MT-ND5 CEBPD DUSP1 SCAPER DIAPH2 GNG11 BCAT1 DSG2 CYP1B1 NKAIN4 LRRTM1 SYTL2 DPP4 SLC40A1 MNS1 SLBP ITGA1 JAG1 ATP5ME MT-ND4 TRPM3 WNT4 MIF NOS1AP S100A10 PPP1R15A DCAF6 GLS RGS10 CRB2 TAX1BP3 GCHFR EGR1 SORBS2 GADD45B PLAGL1 STAT3 PLTP CALY JUN SLC2A1 KLF6 COBLL1 DYNC2I1 ANXA1 SERTAD1 ADGRV1 COTL1 MGST3 ADAMTS9 SERINC5 KDM2B AGRN COL18A1 CCN1 ARL4C ASAH1 NRP2 LMNA HSPG2 IRF1 TSPAN12 CDH6 C1QTNF12 IER2 PAX8 ACAA2 SMIM24 ITIH5 RAB11FIP2 TIMP3 CTSB FADS2 BNIP3 LAMP5 GPX3 CBX6 PODXL GPC3 ANXA4 NEDD9 PARD6B SPATS2L HSBP1 IGFBP2 BTG2 MYL9 CITED2 LDHA CCDC198 MAGI2 ZNRF3 RBPMS S100A1 MT-CO2 FOXC1 BGN PMM1 PLEKHA5 PTTG1 ZFP36 EPHA7 RUFY3 MAP3K1 UACA H4C3 FABP5 GULP1 HNF1B COL4A2 RHOB MT-CO1 NPHS2 CARHSP1 UGT2B7 ESAM GSN LAMA5 NHERF1 OCEL1 B4GALT1 DEAF1 TM4SF1 SYNE1 ARHGAP29 SMIM1 TXNIP ADGRG6 PPP1R16A CYB5A LRFN4 REL ALDH1A1 UGCG EMX2 ARF5 SOCS3 IFITM2 DHRS4L2 SLC39A4 BCAM SIL1 MPC2 RGS9 MT-ND6 FAT1 MT-ND3 F2R TGFBR3 FAM76A WFDC2 EZR FJX1 P4HA1 CLU FMN1 TMEM245 ZNF703 ETFB STAT1 TBX2 PODXL2 SLC6A13 TOP2A MYH9 PNOC S100A4 HTRA1 ITM2B IFITM1 LRP2 CD24 CLDN1 COL1A1 BCAS3 PCP4 ATP1B1 HERPUD1 HLA-DMB GAS6 FBXO17

Column: sxaf012_suppl_supplementary_table_s2.xlsx-C2_Podo_progenitor-Downregulated_by_Ang_II
Genes (64): PELI1 EMILIN2 AIF1L SQLE SOST EBF1 S100A11 CCND1 GJA1 TUBB2B SRSF3 COL6A3 TPM2 SLC16A1 TRIM37 GYPC PEG10 RPS10 THSD7A COL3A1 CCND2 OSBPL11 DAPL1 GAS1 TAGLN2 LTBP1 TNC APP SOX11 CDH7 FDFT1 GSTM3 NEFM PCSK5 ITPR2 COL2A1 BRD1 CCDC80 CXCL12 MAFB NR2F1 PSMA2 LAMC3 SIX1 FLRT3 RCC2 SEMA3A HES6 PKDCC MAP2 FN1 DLG1 MEIS2 ITGA8 IDI1 COPS9 C17orf58 FRMD3 CLDN11 UNCX SACS S100A6 CDH2 CELF2

Column: sxaf012_suppl_supplementary_table_s2.xlsx-C2_Podo_progenitor-Upregulated_by_Losartan
Genes (78): KDM2B TMEM97 WNT4 PTTG1 HMGCS1 GPC3 SINHCAF MAP2 ARF5 LDHA HMGB1 FDPS SFRP1 CCND2 ITM2C SELENOH RCC2 SIX1 HLA-DMB IFITM1 LAPTM4B CELF2 PODXL2 FAM76A SLC39A4 FOXC1 TUBB2B RANBP1 TNNT1 GCHFR POU3F3 UNCX ACAA2 H4C3 FOXC2 CCND1 NDUFA3 DNM1 HES6 SORBS2 KRTCAP2 PKDCC TMSB15A NEDD9 SMS ITGA8 SPRY1 CENPV PEG10 IGFBP2 ACAT2 WFDC2 GYPC LAMP5 H1-0 FABP5 MT-ND4L MIF CDH2 APOE TMPO ATP5ME H2AZ1 OLFM3 P4HA1 SIL1 ACTL6A TOP2A FADS2 ROMO1 GJA1 TOMM5 SOX11 COL2A1 FDFT1 CD24 OCEL1 RPS29

Column: sxaf012_suppl_supplementary_table_s2.xlsx-C2_Podo_progenitor-Downregulated_by_Losartan
Genes (189): VMP1 CLIC5 IGFBP7 JAG1 CALY PLXNB1 FJX1 FMN1 SULF1 SPATS2L TAGLN2 VAMP8 SERTAD1 COL6A3 PARD3B DAPL1 APP PCSK5 UACA DAB2 GLS RHOB HNF1B HTRA1 FOS SERINC5 ADGRG6 BMP7 CLDN1 DCDC2 FLNA CAST CGNL1 COL3A1 FLRT3 NPHS2 STON2 COL1A1 HSPG2 TPM4 SDC2 RPS10 CCN1 GULP1 PTPRD EGR1 FREM2 LTBP3 SLC16A1 FYN EMILIN2 PXDN NPHS1 GPX3 CD9 EPHA7 PELI1 LTBP1 CLDN11 S100A11 PALLD DSG2 PAPPA PLOD2 GPRC5C DYNC2I1 TPM1 ITPR2 ZFP36 GADD45B FRMD3 RPL26 NES GRIN2A S100A4 ZFP36L2 LMNA KRT19 AKAP12 ERBB4 TBX2 HERPUD1 GATM PSMA2 TRIM37 SYTL2 DLG1 NRGN OSBPL11 C17orf58 CDH6 JUNB BLVRA ANXA1 NRP2 IER2 ZNRF3 GSN ITM2B AGRN PLTP TNNI1 FOSB ENPEP CCDC80 TAX1BP3 RGS10 MYL9 DUSP1 TSPAN2 SEMA3A ITGA1 LRP2 SOST MAGI2 IFITM3 KLF6 VAMP5 SMIM24 BTG2 S100A6 JUN SOCS3 STAT1 NOS1AP BCAT1 MEIS2 MAP3K1 BRD1 CYP1B1 PPP1R15A CCN2 BGN BICC1 DUSP23 TGFBR3 LAMC3 SACS SLC2A1 JUND NKAIN4 GSTM3 RPL36A COL18A1 SYNE1 AIF1L TNC EMX2 DPP4 CXCL12 TMSB4X COL4A1 MYH9 LAMA5 PODXL STAT3 EBF1 S100A10 TPM2 ADGRV1 ASAH1 FAT1 PNOC FN1 DSC2 MT-ATP6 FBXO17 IRF1 PARD6B THSD7A NEBL CRB2 TM4SF1 GAS6 HES4 SUCO SLC6A13 FRAS1 ITIH5 GADD45A ADAMTS9 PLAGL1 LRRTM1 ARHGAP29 DIAPH2 TNNT2 SPARC NDUFA13 TRPM3

Column: sxaf012_suppl_supplementary_table_s2.xlsx-C3_Podo_progenitor-Upregulated_by_Ang_II
Genes (60): CCDC80 TTC19 TM7SF2 RPL39 DDX6 SSR2 MRPL52 PRDX4 RBBP4 HEY1 DNM1L EFNB2 PPP1R10 ATP6AP2 JAG1 MT-ND1 ZFP36L1 NFE2L2 OLFM3 SOX4 KMT2E MIF TUBB2A XRCC6 FNBP4 SRSF11 SKA2 LRRC4C TXNIP MT-CO2 NPEPPS BST2 SCARB2 THRAP3 ARGLU1 SEC11A PSENEN EMID1 PAXBP1 MT-CO3 PDIA4 PHF3 ICE1 ARF6 PDCD4 TMED10 ERGIC2 PRPF38A NAP1L4 MT-ND4 PPP1R9A BZW1 CDH6 EPB41L2 MT-CO1 MT-ND5 ADAR PDHB PLCG2 UACA

Column: sxaf012_suppl_supplementary_table_s2.xlsx-C3_Podo_progenitor-Downregulated_by_Ang_II
Genes (61): CCDC88A IER3IP1 HOMER3 PRPF6 SMDT1 EBPL HSPA5 NUMA1 UBXN4 TRIM8 ARL14EP NRP2 WASF3 TXNDC12 N4BP2L2 ITGB1 TMBIM4 APP CDH2 DDOST LRP6 HSD17B12 ATP5PO ZFHX3 GGNBP2 NDUFA13 COL3A1 BDP1 VCAN TMEM167A DNAJC7 TUFM FKBP3 HM13 NSD1 MRPL14 TSPAN6 DSG2 NFE2L1 LGALS1 CD63 TRA2B CADM1 KRT19 SLC16A1 MEST TMCO1 FOS PMF1 MRPS31 MAT2A CCNG1 TSPAN3 OGA FERMT2 MYH10 TMEM205 TCF7L1 MNAT1 FKBP2 RPL36A

Column: sxaf012_suppl_supplementary_table_s2.xlsx-C3_Podo_progenitor-Upregulated_by_Losartan
Genes (194): POLR2A MDK PPIB UACA TNRC6B EIF4E2 DNM1L HEY1 DBN1 SOX4 SQLE CDH6 KMT2E ARGLU1 SLC7A8 PHF3 DDX6 RPL39 MAT2A OGA TM9SF3 AKAP12 DNAJC1 U2SURP TRIP11 TAF7 ADAR TM7SF2 ATRAID BDP1 BCAS2 PPHLN1 FADS1 RPL37 CCN2 SPCS1 PDHB MIF MYDGF HSD17B12 CCDC90B CCDC80 CCNG1 PRXL2A SEC14L1 SPCS3 RPS28 PHF20L1 DYNLL2 TMEM205 HSPA8 TSPAN6 CMBL PCMT1 KDM1A SSR2 LAPTM4A FBXW11 P4HB NR2F2 SEC63 SFPQ TP53BP1 MSMO1 TRA2B PON2 NUCLEOLIN GAS1 MESD PDCD4 GGNBP2 FAM3C SEC11A TUSC3 CALU USP22 CADM1 TTC19 ANKRD17 OLFM3 DDX17 PEG10 TECR MRPS31 FKBP3 LRRC4C C5orf15 ASAH1 ATP6AP2 CDH2 NPEPPS PHGDH C12orf57 APLP2 CKAP4 TMEM167A GPX7 HACD3 RPS29 PSENEN EIF4H SPPL2A N4BP2L2 NAXE CD99 JAG1 PDIA4 UBA2 ADNP THRAP3 ATP5ME PRPF38A PPP1R10 EFNB2 LTAP1 WASF3 TCF7L1 SRSF11 SCFD1 PTS TMED9 SCARB2 UBE2V2 PDE6B COL4A2 EIF4G3 FDPS TMEM59 PLOD2 DCTN2 METAP2 COL3A1 P3H2 FNBP4 EMID1 NDUFS1 HMGCS1 IL1R1 ERGIC2 STARD7 TSN EIF3A MRPL52 XRCC6 LAPTM4B EPB41L2 SUCO ZFP36L1 CCDC88A HSP90B1 PSME1 HMGA2 THAP12 RHOBTB3 RBBP4 ICE1 PAXBP1 TMCO1 PSMC4 PRDX4 BZW1 DNAJC7 ZFHX3 NR2F1 TUFM RBPJ SINHCAF ZMYM2 TMED10 BST2 SNX2 PDIA3 DNMT3A NFE2L2 NAP1L4 NSD1 ATRX LRP6 SUPT16H SKA2 APH1A ARL14EP PLCG2 KDELR2 ABCE1 UBXN4 LUC7L3 MARCKS MXRA8 GOLGB1 ACTR2 TXNDC12 PPP1R9A MNAT1

Column: sxaf012_suppl_supplementary_table_s2.xlsx-C3_Podo_progenitor-Downregulated_by_Losartan
Genes (24): TUBB2A MT-ND1 MT-ND4 ARF6 RPL36A RPS10 HM13 NDUFA13 MT-CO2 MT-CO3 S100A4 PMF1 MT-ATP6 TRIM8 ATP5PO MT-CO1 MT-ND5 SMDT1 MRPL14 ANXA1 PALS1 FOS FERMT2 MT-ND2

Column: sxaf012_suppl_supplementary_table_s2.xlsx-C5_PTC-Upregulated_by_Ang_II
Genes (29): MYADM FOSB ARF5 KRTCAP2 HSBP1 MIF ID4 DUSP1 P4HA1 NKAIN4 PNOC ENO1 TXNIP LAMP5 LDHA PODXL ID3 SPRY2 ID1 EGR1 IFITM1 BMP4 PEG10 DACH1 NPW PTBP3 SAT1 HMGA2 PODXL2

Column: sxaf012_suppl_supplementary_table_s2.xlsx-C5_PTC-Downregulated_by_Ang_II
Genes (15): KLF6 HMGCS1 IGFBP5 DSEL NFIB S100A10 AKAP12 MT-ATP6 SULT1E1 FLRT3 RPS10 NDUFA13 APOE CUBN ACAT2

Column: sxaf012_suppl_supplementary_table_s2.xlsx-C5_PTC-Upregulated_by_Losartan
Genes (15): NDUFB1 LDHA MT-ND4L P4HA1 IFITM1 KRTCAP2 PNOC MIF ROMO1 FXYD2 ATP5ME RPS29 TXNIP ARF5 CDKN1C

Column: sxaf012_suppl_supplementary_table_s2.xlsx-C5_PTC-Downregulated_by_Losartan
Genes (19): FLRT3 RPL36A AKAP12 S100A10 KLF6 CUBN DSEL PSMA2 DUSP1 NDUFA13 FOSB VIM SPRY2 IGFBP5 SULT1E1 LAMP5 RPS10 NFIB RPL26

Column: sxaf012_suppl_supplementary_table_s2.xlsx-C8_DTC-Upregulated_by_Ang_II
Genes (141): CEBPD CYB5A NR2F2 MME CDKN1C SMIM1 LFNG CALD1 ACAA2 ARL4C AGT ITGA1 STC1 PTPRD ENO1 ASPH ID2 DNM1 LY6E MAP1B RAMP2 ZEB2 MTSS1 FST UGT2B7 ARF5 IGFBP7 GRIN2A PDGFA SNX5 EMX2 TXNIP CACNA2D1 UGDH IGFBP5 FBXO17 CDH2 BNIP3 HPN STIM2 PAIP2B SLC39A4 MYO5B GADD45B NR2F1 CCDC198 NRP2 RARRES2 IGDCC3 SERINC5 CRACR2B SMIM14 MIF EGFL7 TSPAN12 HSBP1 ADGRG2 GALNT11 CCND2 BNIP3L JAG1 PAM MTPN LMO7 C1QTNF12 RAB11FIP2 MT-ND3 PGK1 TIMP3 PTGDR LDHA MMP7 NFIC MSMO1 GOLGA8A NEFL SHISA9 SSTR2 PTBP3 ID3 FAM169A PNOC DUSP9 TFPI2 NEDD9 FGFR3 GNAI1 LGALS2 EMID1 ATP1B1 SPRY2 PDZRN4 EPS8L2 RND3 GCHFR BMP4 SPCS1 FXYD5 TBX2 ASCL2 F3 NOTUM COA1 NEFM EGR1 STXBP6 ID1 EPHA7 SSBP4 RNASET2 ARLN DAB2 LRRTM1 VCAN ID4 RNF157 P4HA1 VIM PCSK1 KIF5C GFRA1 PLCB1 GPC3 DKK1 RPS27L CCN2 MYO1E SMAD9 TSC22D3 ZNRF3 CLU HMGA2 FHOD3 JUNB TPI1 TIMP1 DOK6 IER5L NKAIN4 CDH6 KRTCAP2

Column: sxaf012_suppl_supplementary_table_s2.xlsx-C8_DTC-Downregulated_by_Ang_II
Genes (50): HNRNPA1L3 RPL36A ITGA6 COL6A3 TSPAN15 SELENOW LYPD1 CCDC57 SLC25A6 LMO4 BIVM PTBP1 COL5A2 GRINA CSRP2 VPS36 WFDC2 AKAP12 BLTP1 RAB5IF TFAP2A MAL ZIC2 FGF17 SAT1 MICOS10 CBX1 ERBB4 SLC39A8 SPON1 TUBA1A ATF6 ETV4 SQLE MCOLN3 KHDRBS3 FZD7 ACAT2 CCDC167 TGFBI PSMA2 VMP1 PCDH7 HOXA11 PHF5A MSI2 MT-ATP6 GJA1 DDX39A RPS10

Column: sxaf012_suppl_supplementary_table_s2.xlsx-C8_DTC-Upregulated_by_Losartan
Genes (69): IER5L FBLN1 IGDCC3 STC1 L1TD1 PGK1 PCDH7 LYPD1 RND3 LDHA RPS27 PERP PDZRN4 CRABP2 RPS29 ARLN CLDN4 MCOLN3 DSP PTBP3 TXNIP SORD SOX9 KRTCAP2 COL5A2 FGF17 LHX1 TGFBI SOX4 LY6E SERINC5 CBX1 MYO5B LAPTM4B TFAP2A NOTUM CDH2 KDM5B WFDC2 CPXM1 DKK1 SLC39A8 SPCS1 CCND2 ADGRG2 ASCL2 CRYM MAL GFRA1 SAT1 RBP1 RAB11FIP2 ARF5 PTPRF APP GOLGA8A MAP1B MIF GJA1 TUBA1A FZD7 HOXA11 GPR155 KIF5C ETV4 RNASET2 ZIC2 CRACR2B LMO4

Column: sxaf012_suppl_supplementary_table_s2.xlsx-C8_DTC-Downregulated_by_Losartan
Genes (98): PAIP2B STXBP6 PHF5A HES4 RAB5IF ATF6 VIM PTGR1 AGT TOP2A ITGA6 CCDC167 CDH6 ITGA1 SPRY2 P4HA1 ERBB4 BIVM CALD1 JUNB CEBPD ZBTB44 ID2 VMP1 MT-ATP6 VCAN NDUFA13 TMEM256 FST RPL26 ID1 COL6A3 RARRES2 RNF157 TFPI2 GRIN2A CCN2 SMIM1 FGFR3 C1QTNF12 PSMA2 LFNG SMIM24 NEFL MAP3K1 DNM1 RPL36A S100A14 DAB2 CLDN1 FAM169A TSPAN12 F3 ATP1B1 IGFBP7 DOK6 ZNRF3 KHDRBS3 UGT2B7 SPATS2L BLTP1 NEDD9 GRINA TMSB4X ACAA2 LMO7 MYO1E CCN1 LGALS2 YBX3 TBX2 TIMP3 MT-ND5 BMP4 RAMP2 SSTR2 PTGDR SMAD9 JAG1 FOS FHOD3 PNOC NR2F1 CCDC57 LRRTM1 RPS10 PTBP1 DDX39A CACNA2D1 EPHA7 PLAGL1 CCDC198 TIMP1 HNRNPA1L3 ZEB2 APLP2 MICOS10 VPS36

Column: sxaf012_suppl_supplementary_table_s2.xlsx-C10_Endo-Upregulated_by_Ang_II
Genes (123): EML4 UBE2H KRT8 FLRT3 NUMA1 PCDHGA10 CCDC186 VPS37A NOP53 CGGBP1 APOE ZFTRAF1 QPRT EGR1 JUND SRP68 PRR13 CDH6 MRPL14 MTX2 EAPP KLHDC2 ID1 MXRA8 PPCS MT-ND3 TMEM208 CLU GPC3 PAX8 TOR1AIP2 PHF3 NPHS2 GLS NNAT SHTN1 LRRC75A SMIM26 HEXIM1 NEFM SLC35F5 SMIM19 ITM2B SLBP CAND1 MIF TSPAN3 JUN PAK1IP1 MT-CO2 ITIH5 WAC COL3A1 GRSF1 DCDC2 STAT1 DYNC2I2 ATP1B1 JAG1 HES1 ETNK1 TXNIP KRT19 SPINT2 METTL14 YPEL2 MT-CO3 MT-ND5 PAX2 AIF1 RBFA DDX6 DHX40 GCSH RPL5 CTBP1 PTPRO EMX2 BTG2 STT3B VHL CLDN3 RUFY2 BST2 ESD IER2 LYSMD3 SUPT5H VCAN IL13RA1 RAMAC MAFB SMIM14 ID4 CCN2 CIRBP ZBTB10 CTNNAL1 ADAMTS1 N4BP2L2 TAPBP DACH1 ODC1 IGFBP7 KLF10 MT-ND1 FOS AAMP PACS1 MALSU1 EPCAM MT-ND4 RALGPS2 ZFR G2E3 MT-CO1 RAD21 RPL10A ZFP36L1 MT-ATP6 CLIC5 ARID4A LIG3

Column: sxaf012_suppl_supplementary_table_s2.xlsx-C10_Endo-Downregulated_by_Ang_II
Genes (487): CD93 IPO11 FABP5 SOX18 MMRN1 LAMA4 TMEM242 RABGAP1 RAPGEF2 HYAL2 ESAM UBE2A SLC27A3 ANXA5 ARPC2 NUAK1 NDUFAF8 MMP14 ANXA2 MYO1E MYL12B GSTO1 RPN1 TGFB1 INO80C FCGRT MAGED2 CSGALNACT1 CD109 MSN TMEM181 DUT CAVIN3 P4HB SLC1A4 ZBTB1 WDR1 PPP1R14B C1orf54 STRN BAX MYL9 FKBP1A IL6ST ECSCR RPP25 RALB FAM89A SEC61G EIF3J TAGLN2 IFITM2 PRND FAM107B ABCG2 OST4 ELK3 GRN HRAS ACTN1 FAM219A GFOD1 S100A11 TAX1BP3 ESM1 WASF2 CD40 MMRN2 DOK4 TSPAN15 SERPINH1 RALA UACA SORBS3 TRAPPC2L ADIPOR1 CTDSPL CCDC85B TSPAN18 CD99 CSTB MAP1B S100A10 TMEM50A SPRY4 TP53I3 RAPGEF1 CDH5 TXNDC9 TGFB1I1 NAV1 S100A16 TOR1A RALBP1 DAAM1 VCL DGKH YWHAB GLIPR2 CALD1 HSPG2 GOLPH3 TMEM109 GJA1 EIF4A1 ACTB EIF5 ARHGDIB HEY1 TP53I11 ENTPD1 MSL3 PLEKHG1 RFLNB FLT1 ATP5PO TNFAIP1 RAB2A NEDD4 ECI2 OSTF1 IGFBP5 PLXNA2 CARD8 PROCR VAMP5 PCDH12 PLAUR SHANK3 PGF MTUS1 KCNN3 SMC4 BCAT1 RC3H1 POMP EVA1B LGALS1 HOMER3 MYCT1 DNAJB11 HPGD RASIP1 MYO10 IGFBP4 NES NQO1 JAM3 FMNL3 THSD7A TPM3 GIMAP8 CTHRC1 TNFSF10 ATP1B3 RAB5IF B2M CCDC82 GPRIN3 PPIB TUBA1A HYCC1 HTRA1 RBM28 BCAP31 ATP6V0E1 COL4A1 YWHAH TNFAIP2 MEF2C DIPK2B MSRB3 ENG UGGT1 IL3RA EGFL7 NDUFB2 CLEC14A SMS PFN1 CTNNBIP1 COTL1 SEMA6B PLS3 DAD1 SNX3 TAF9 CARHSP1 CD34 CEMIP2 MYL6 CD55 SLC26A2 RASSF2 PGAM1 ASAP1 RAB11A NTAN1 F2R JCAD CAV1 TMEM255B A2M MBD2 LYN GYPC OPTN EIF4EBP1 EHD4 CD276 SELENOW KDR EPAS1 KITLG MANF TMA7 MMP2 NETO2 LMNA ATP11A CXCR4 RNF144A MRPS10 FSCN1 PTP4A3 FGFR1 PEAK1 COPS9 THY1 RABAC1 NDUFAB1 SH3BGRL3 RDX EBPL COL4A2 MARCKSL1 FILIP1 JAK1 METRN TSPO PEA15 RSU1 SCRN1 PHLDA1 DPYSL2 AKT3 NOTCH4 RHOC RPS10 MECOM CMTM3 PRCP SMTN ACTR3 HSPA8 TNFRSF1A ARPC5L TSNAX MPRIP SOX7 FN1 SNRPB N4BP3 MYO1B RND3 PECAM1 DYNLT1 TBC1D9 CD81 CDC42EP2 TIMP2 CREB5 TUBB2A CRIP2 ITGA9 CAP1 HIF1A ITGA2 LRP10 RASGRP3 DUSP4 TOP2A ANTXR2 RAMP2 PTPRE PNP SH3PXD2A PHLDA2 RBP1 MRPL54 GSN ARHGAP31 PCDH17 SPCS3 RNF19A MAPRE2 ROBO1 SCN9A CAPN2 AP2S1 ARF4 KRT10 ITGB1BP1 TRIOBP FBLIM1 CITED4 EFNA1 DEPP1 LRRC59 ITGA6 MARCKS DUSP6 FLNA DEGS1 EFCAB14 PREX1 MYL12A DTYMK CALM1 FERMT2 GASK1B PTK2 ABHD17A ECM1 NPDC1 HBEGF CDC42EP3 PPP1CA TM4SF18 TPM4 GNAI2 LBH PDGFB CREM CYBA INHBB LIMCH1 HMOX2 DOCK9 BMP2K TUBA1C ITGA5 LAMC1 PLK2 H2AZ1 CALU ATP5F1E ADGRL4 HLA-C EOGT LMO2 GNG11 RTRAF TMSB4X TM4SF1 CFL1 DYNC1LI2 SELENOP CHST1 MAP4K4 CCDC167 SAT1 CCDC50 KIAA1671 TMSB10 NRP1 UBE2J1 ARHGDIA CCL8 HLA-A RAB31 RORA TGFBR2 RAB13 IKBIP PRELID1 ZNF800 GAP43 ARL6IP1 LAMB1 LYVE1 SH3BGRL TPM2 KMT5A GIMAP4 AFAP1L1 MCAM STMN1 HLA-E CAVIN1 GMFG SLIRP ADAMTS9 SEC61B SPARC IGFBP3 OAZ2 LXN MICOS10 TUBB6 DHRS7 HDAC1 ARPC4 PTPRM HECW2 PLVAP LIMS1 SDF2 HLA-B NOSTRIN SPTBN1 COL15A1 TNFRSF4 GUK1 LAPTM5 CDC42BPB DBI NASP CCNY ADGRF5 ARHGAP21 CCND1 TIMP1 MMP1 CLDN5 FAM43A GPR4 PHLDB1 TMED9 RAPGEF5 FJX1 ARPC5 TLNRD1 JPT1 NDUFB7 RAPH1 PLXND1 VIM ARPC1B CALCRL EDF1 CLIC4 TCF4 PLEKHO1 GJA4 VASP KCNJ2 PRDX4 PRSS23 TIE1 PGK1 TUBB COMMD4 LRRFIP1 PGM2L1 EMP1 DAPK3 ARHGAP18 DCTN1 EFNB2 SLC45A4 IGFBP2 ARPC1A ASAP2 MTRF1L ROBO4 MZT2A PTPN12 COLGALT1 LIMD2 PPP1R18 RASAL2 TUBA1B CLIC1 SIPA1L2 CACYBP CSRP2 SH3BP5 ABRACL IL16 ANGPT2 TALDO1 CD63 MRC1 UNC5B APLN TAGLN

Column: sxaf012_suppl_supplementary_table_s2.xlsx-C10_Endo-Upregulated_by_Losartan
Genes (86): ODC1 TXNIP BST2 EMX2 BAX TSNAX DEPP1 EPCAM ADIPOR1 PRCP NOP53 CD109 CGGBP1 SRP68 VHL DCDC2 KRT19 CARD8 ITIH5 ATP5ME RBFA DHRS7 CTHRC1 ABCG1 NEFM CCN2 QPRT RAPGEF1 NT5E PMPCB ESM1 SPINT2 NPHS2 ADAMTS1 GNPAT ZNF800 SMIM14 HCFC1R1 SLC25A24 ZBTB1 LRRC75A PALMD PLEKHO1 CDH6 CTNNAL1 H2AZ2 NNAT CCDC167 CAVIN2 KLHDC2 PAX2 INHBB DHX40 KCNJ2 IL16 MTUS1 ID1 ECI2 IL13RA1 DUSP4 SLC45A4 ANP32E RPL36 ABCG2 RPN1 NRP2 MIF CLU RPS28 MMRN1 DOK4 ARID4A EIF3D TAF9 PTPRO PRXL2A TMEM242 MXRA8 DTYMK DDX6 COL3A1 TAPBP RTF2 H4C3 ITGA9 KPNA1

Column: sxaf012_suppl_supplementary_table_s2.xlsx-C10_Endo-Downregulated_by_Losartan
Genes (164): BMP2K ID4 CCL8 SH3PXD2A TPM2 NETO2 SIPA1L2 HDAC1 UGGT1 DCTN1 RORA PLAUR IL3RA CD55 BTG2 FAM219A CYBA KIAA1671 NUAK1 CD40 FJX1 HLA-E TNFRSF4 CLEC14A FABP5 NDUFAF8 RC3H1 HBEGF SDF2 PREX1 VAMP5 SELENOP PLXNA2 RAB5IF THY1 LYVE1 SOX18 PTP4A3 ECM1 FOS TNFAIP2 CREB5 RNF144A RABGAP1 ATP1B1 CHST1 TNFRSF1A KLF10 ADAMTS9 LRP10 MMP14 HECW2 CLDN3 COMMD4 GIMAP8 ASAP1 LIMCH1 MT-ND5 SLC1A4 MT-ATP6 ENG FLRT3 FBLIM1 RBP1 GLIPR2 EFCAB14 RFLNB RPP25 LIG3 RBM28 INO80C CDC42EP2 HLA-A GAP43 RAPGEF2 PROCR HPGD FN1 GPR4 TAGLN RAB31 YWHAB RPS10 EBPL DGKH SLC26A2 CD63 DNAJB11 MT-ND4 HLA-B MT-CO3 MSRB3 COLGALT1 IGFBP7 CD93 PCDH12 GIMAP4 CTDSPL TUBA1C GFOD1 VCAN MANF CACYBP MICOS10 GPRIN3 CEMIP2 TMEM109 SCRN1 HYCC1 PHLDA2 IFITM2 TOR1A CCDC82 GOLPH3 IL6ST ATP1B3 KCNN3 MRC1 PHLDB1 RAMAC SORBS3 SMTN TM4SF1 FERMT2 TIMP2 KMT5A IPO11 GMFG ARHGAP18 STRN EIF4EBP1 RASSF2 EIF5 LAMB1 B2M NRP1 CAND1 MPRIP TAX1BP3 HMOX2 TXNDC9 A2M MBD2 RASAL2 ARL6IP1 CSGALNACT1 CCDC186 MYL9 RND3 ARHGAP31 RAPH1 NQO1 TOP2A ARPC1B ACTN1 IGFBP4 CAP1 ANTXR2 CAVIN1 SH3BGRL FKBP1A PRND NDUFA13 RAMP2

Column: sxaf012_suppl_supplementary_table_s2.xlsx-C11_Mesangial-Supplementary_Table_2
Genes (29): ARF5 DUSP1 SOCS3 A2M MGST3 JUN PLCG2 LIMCH1 CD24 HDAC9 BTG2 ID3 LBH NPR3 ROBO1 SOD3 KCNE4 MOXD1 KRTCAP2 CDKN1C LGI2 MRC2 NAV3 IFI44L NDUFA3 GNAS TGFBI MIF DKK1

Column: sxaf012_suppl_supplementary_table_s2.xlsx-C11_Mesangial-Unnamed_5
Genes (18): COL12A1 NDUFA13 COXFA4L2 CCDC102B MAFB FN1 RPS10 PLAC9 SLC26A7 SPARC MECOM BGN ANXA1 SPARCL1 APOE ALDH1A1 ACTA2 RGS5

Column: sxaf012_suppl_supplementary_table_s2.xlsx-C11_Mesangial-Unnamed_10
Genes (19): CD24 MIF PPDPF RPS29 IFI44L LBH TXNIP KRTCAP2 ROMO1 NPR3 PLCG2 DKK1 ROBO1 MOXD1 NAV3 SFRP1 ARF5 LIMCH1 NDUFA3

Column: sxaf012_suppl_supplementary_table_s2.xlsx-C11_Mesangial-Unnamed_15
Genes (29): A2M BGN SOCS3 ALDH1A1 COL12A1 NDUFB8 MICOS10 RPS10 FN1 CCDC102B RPL36A MAFB JUN TAGLN RGS5 APOE ANXA1 ACTA2 MECOM BTG2 PLAC9 COXFA4L2 TGFBI TIMP3 DUSP1 SPARC SLC26A7 RPL26 NDUFA13

Column: sxaf012_suppl_supplementary_table_s3.xlsx-A_Baseline_Cnt_Organoid-ligand
Genes (31): FN1 COL1A2 COL6A2 SEMA3A FBLN1 DCN BMP5 COL3A1 TGFB2 VCAN COL5A2 COL5A1 SEMA5A SLIT2 LAMA4 COL6A1 CXCL12 INHBA DKK1 COL11A1 CTHRC1 COL6A3 FAT4 EFNA5 COL1A1 FBN1 TFPI SFRP1 VCAM1 MMP2 IGF1

Column: sxaf012_suppl_supplementary_table_s3.xlsx-A_Baseline_Cnt_Organoid-receptor
Genes (53): NRP2 ITGB8 ERBB4 ITGA1 ROBO4 TGFBR2 NRP1 BMPR1B SDC3 CD93 ITGB6 ACVR1B ITGB3 FLT4 SDC2 ITGA3 PLAUR CD4 FZD2 DCHS1 ITGA8 ITGA6 F3 KREMEN2 ITGA2 ROBO2 DDR1 TGFBR3 EPHA7 PLXNA2 EPHA4 EPHA8 EPHA3 ITGA9 PLXNA1 FZD5 ITGA5 ROBO1 ITGA4 INSR MET ITGB1 FZD6 EGFR NT5E ENG SDC4 EPHB1 BMPR2 CXCR4 EPHA2 DDR2 ACKR3

Column: sxaf012_suppl_supplementary_table_s3.xlsx-B_Ang_vs_Cnt_UP_UP-ligand
Genes (70): CLEC11A COL1A2 LIN7C PROS1 SEMA3D GREM1 MFGE8 MFAP2 ADAM9 HMGB1 DKK1 PLAT BDNF QDPR OLFM2 PLTP TGFB1 SFRP1 GNAS RTN4 FBLN1 MDK VEGFA SEMA4C ANGPT1 ITGB3BP COL6A2 TCTN1 COL3A1 NLGN2 TGFB2 EFEMP2 ADAM17 EFNA4 A2M IGFBP4 NLGN1 ARF1 P4HB SERPING1 GPC3 EDIL3 HLA-A NCAM1 JAG1 PDGFD IGF1 LTBP3 CTHRC1 LRPAP1 PDGFC COL5A1 NID2 PSEN1 NTNG1 COL6A1 CXCL12 DCN LAMB1 BMP7 CCL2 COL5A2 WNT5A EFNA3 SEMA5A VCAM1 SEMA3A BMP2 ADAM10 LTBP1

Column: sxaf012_suppl_supplementary_table_s3.xlsx-B_Ang_vs_Cnt_UP_UP-receptor
Genes (133): COL13A1 GPC1 VLDLR MCAM ITGB8 CD4 KIT GCGR TGFBR3 PTGDR FZD1 LRP8 EPHB2 TEK CD109 ITGA7 NOTCH4 LRP6 ACKR3 CACNA1C ITGA5 DYSF ROR2 LRRC4C NRXN1 ITGAV PLXNA1 ITGB6 CD93 SDC1 APLP2 PTGIR ITGB5 FZD3 FZD7 GPC2 INSR TMEM67 CD81 PLXNA4 LRP1 AXL NRP2 ADCY7 FZD8 TSPAN1 EPHA2 ROBO2 ERBB4 CAV1 CHRM3 ROBO1 ACVR2B FLT1 FGFR2 ITGB2 NRXN3 PLXNA3 ACVR1 ACVRL1 LDLR SDC4 ITGA4 AQP1 THBD EPHA4 PTPRA SIRPA ITGA11 EPHB1 ROR1 FZD6 FLT4 NOTCH2 TIE1 SORT1 PDGFRA LRP2 PTPRB CCR10 LINGO1 KREMEN2 IGF1R SDC3 KREMEN1 ERBB2 ITGA3 EGFR ITGA6 KDR TYRO3 BMPR1A ITGA9 CXCR4 RYK NTRK2 NOTCH1 ITGB3 NOTCH3 PLXNA2 FGFR1 ABCA1 ACVR2A EPHA1 FZD4 TNFRSF19 EPHB6 ENG NRP1 DDR2 BMPR1B PLXNB2 EPHA7 EPHA8 MET FZD5 TGFBR1 ITGA2 DDR1 EPHA3 LRP5 BMPR2 TGFBR2 SORL1 PDGFRB NRXN2 SDC2 ITGA1 FZD2 NCSTN ITGB1 GPR162 PLD2

Column: sxaf012_suppl_supplementary_table_s3.xlsx-C_Los_vs_Cnt_UP_UP-Unnamed_3
Genes (41): CCN1 MDK ADAM10 OLFM2 ARF1 NTNG1 RTN4 IGF1 SEMA3A VEGFA ADAM17 DKK1 VEGFC LRPAP1 PSEN1 ITGB3BP CLEC11A FBLN1 EFNB2 GREM1 COL3A1 SFRP1 CALR PDAP1 EFNA3 GNAI2 MFAP2 GSTP1 COL5A2 PLTP TGFB2 COL4A5 P4HB QDPR SERPING1 RARRES2 HMGB1 LTBP3 BMP7 GNAS EFNA4

Column: sxaf012_suppl_supplementary_table_s3.xlsx-C_Los_vs_Cnt_UP_UP-Unnamed_4
Genes (106): NOTCH4 AXL CHRM3 EGFR ERBB4 SORL1 FZD6 PLXNA2 PLXNA1 LINGO1 LRP8 NOTCH1 DDR1 SORT1 FLT1 CD93 PLXNA3 CD47 PTGIR FLT4 ACVR1 ITGA1 ITGB2 EPHA3 S1PR3 EDNRA GPC2 KDR BMPR1A LRRC4C ADCY7 ROBO2 ITGB5 LRP2 FZD2 VLDLR LYVE1 THBD EPHB1 CCRL2 SDC3 ACVR2B NOTCH2 EPHB3 EPHA1 SCARF1 CAV1 EPHA7 PTPRB EPHA8 IGF1R ABCA1 SIRPA INSR NRP2 BMPR2 ITGA3 GCGR ENG NRP1 LRP1 BMPR1B ITGA2 KREMEN2 TGFBR3 TGFBR1 EPHB4 TNFRSF19 ITGAV UNC5B ITGB3 ITGB1 EPHB2 PDGFRB KIT GPC1 S1PR1 TGFBR2 ITGA5 EDNRB DYSF TSPAN1 NCSTN ITGA6 PLXNA4 TBXA2R LRP5 PECAM1 LDLR KREMEN1 GPR162 DDR2 ACVR2A EPHA4 TRAF2 EPHB6 ITGA4 TYRO3 EPHA2 F2R SDC1 PLD2 NOTCH3 LRP6 SDC4 ITGA9
